Gene lists read by software from the paper's tables and supplementary files (Rummagene). Names were converted to human gene symbols, whatever the organism studied; row order is not kept.

Genes (223): KITLG DSC3 KCNIP3 NCAM2 KRT5 NHERF1 FOXA1 PPP1R14C RHOB INPP5J RNF150 MSLN PDZK1IP1 GPR37 GPR160 STOX2 STARD10 PCOLCE2 RET STEAP3 TMEM71 ART3 MARCO HAPLN3 FZD9 AGR3 VGLL1 PRTFDC1 VANGL2 MIA RGMA DNALI1 SYTL2 GPT2 ROPN1B PRR15L SLC16A10 ST6GAL1 KRT6B ELF5 DSC2 RGS11 EEF1A2 LRRC17 ASS1 KCNK12 CXXC5 TCF7L1 CCN6 DACH1 ESR1 ASPN PLA2G10 SEMA3C AGR2 FSIP1 SLC7A8 COCH GSDMC STAC2 C14orf132 CRYAB HLA-DOB HOXB2 SHC4 NDRG1 YBX3 TFF3 ATL2 GASK1B KRT16 MFGE8 TFCP2L1 CBS FABP7 PLCH1 PM20D2 ZMYND10 CTSG SLC7A5 NFE2L3 NFIB SYNM TAFA3 FBXO32 LAMP3 IGF2BP3 CRIP1 GATA3 IGF2BP2 COL10A1 FBP1 CYP27A1 LPIN1 LCN2 TSPYL5 ACE2 KCNN4 HBB PPP1R3C TGFB3 MAGED2 CRABP1 KRT17 FDCSP ZDHHC11 FSCN1 CPE TNFRSF21 LMO4 SRARP BTG3 KIF1A SLC2A10 SLC4A8 MLPH LEMD1 VAV3 CAMK2N1 RERG SFRP1 GFRA1 IMPA2 UCHL1 DEFB1 HSD17B2 CA12 HORMAD1 FASN ANXA8 ROPN1 AR ACKR3 CDKN2A TSPAN1 RAB26 CAPN13 MS4A2 SERPINB5 DNAJC12 CCL20 TSPAN13 FAM171A1 SCARA3 INAVA CX3CL1 TRIM2 GSTP1 PEX11A CDCA7 PSAT1 REEP6 SLC44A4 SLC6A14 GABRP CMTM7 NPDC1 IL1R2 CLSTN2 ADGRV1 BAIAP2L2 MMP7 SERPINA5 RAD51B C9orf152 FGFBP1 FOXQ1 NAT1 TBC1D9 TPSAB1 FRMD3 ANKRD30A IL12RB2 RSPH1 SLC16A6 FOXC1 PGAP3 CYB5R2 TTLL4 MYB XBP1 KCTD6 DCPH1 HBA1 CNKSR3 CDH3 BBOX1 CPA3 FAM110B GCNT2 HACD1 SYT8 COL22A1 DYNLRB2 ATOSA UGT8 ZIC4 UBASH3B ACOX2 PALM CDK6 BCL11A LONRF2 PROM1 ANXA9 TM7SF2 S100A1 ST8SIA1 SOX10 CLDN1 CYB5A CHI3L2 PKP1 EGFR PLEKHF1 ATP6V1C2 PIERCE1 SLC39A6 CEACAM1 TRPV4 TOB1 CPA4 DEGS2
Column: 1471-2164-13-619-S2.xlsx-G3_TN_tumours-symbol
Caption: on a “relative similarity score” and ranked the BC cell lines accordingly (Additional file **2**)  Additional file 2Table S2. Gene signatures with relevance in ER-negative breast tumours. Compendium of gene signatures, listing their genes, their citation and their relevance for triple-negative BCs  Click here for file

Genes (205): EEF1A2 GPT2 AR NPDC1 RET TSPYL5 DEFB1 PLEKHF1 COL10A1 KRT5 TCF7L1 GATA3 DCPH1 INAVA PROM1 LCN2 PEX11A ST8SIA1 PCOLCE2 ELF5 TFCP2L1 SERPINA5 PPP1R3C BCL11A CYP27A1 SLC16A10 PRR15L IL12RB2 RSPH1 LAMP3 KRT16 PRTFDC1 CA12 HBA1 HORMAD1 RAD51B RGMA CDKN2A FASN IMPA2 TSPAN13 HOXB2 HACD1 DSC3 FOXC1 C14orf132 RAB26 SLC16A6 HSD17B2 MLPH ROPN1B ATP6V1C2 IGF2BP2 SYT8 SOX10 DEGS2 NHERF1 TBC1D9 MSLN LPIN1 ZMYND10 NDRG1 INPP5J GABRP CYB5A VGLL1 CLDN1 NAT1 REEP6 DNALI1 PDZK1IP1 DNAJC12 FABP7 MARCO CDK6 CPA4 RERG XBP1 KCNK12 FSCN1 CRYAB EGFR CPE FOXQ1 TTLL4 STOX2 DSC2 CX3CL1 CEACAM1 AGR2 RHOB IGF2BP3 ESR1 CAPN13 VANGL2 LEMD1 PPP1R14C C9orf152 CLSTN2 MAGED2 KCTD6 FSIP1 CCN6 CPA3 SFRP1 TOB1 CDH3 COCH ANXA9 CXXC5 SLC7A5 KIF1A STEAP3 SLC7A8 RNF150 TM7SF2 FDCSP UCHL1 CMTM7 PLA2G10 GFRA1 STARD10 GSTP1 PIERCE1 UGT8 TAFA3 SLC4A8 VAV3 SLC2A10 KCNN4 SLC44A4 TRIM2 CTSG TRPV4 CDCA7 RGS11 NFE2L3 SERPINB5 LMO4 TMEM71 CCL20 YBX3 GPR37 TAP2 MYB CYB5R2 PGAP3 TNFRSF21 HBD ZDHHC11 FOXA1 IL1R2 MS4A2 STAC2 SYTL2 ATOSA CRIP1 FZD9 MMP7 BBOX1 KRT6B TFF3 LRRC17 KITLG LONRF2 NCAM2 ART3 FRMD3 NFIB CAMK2N1 SLC39A6 CRABP1 SEMA3C KRT17 SCARA3 ACE2 COL22A1 BTG3 ASPN FGFBP1 SRARP BAIAP2L2 TSPAN1 TGFB3 GASK1B PALM CBS GPR160 PSAT1 HAPLN3 ST6GAL1 SHC4 ROPN1 FBXO32 DYNLRB2 PKP1 ZIC4 ANKRD30A MFGE8 TPSAB1 S100A1 ACOX2 FBP1 CHI3L2 GCNT2
Column: 1471-2164-13-619-S2.xlsx-G3_TN_tumours-ensg

Genes (715): RNASET2 ERBB3 PIP4K2C NPDC1 ITGA4 CSRP2 PIK3C2B NMT2 ERMP1 ZNF217 PILRB CTNND1 TNPO1 ZWILCH TRIO SELENBP1 IGFBP2 ADIPOR1 MTUS1 FGF2 MYO6 PLEKHA6 SEC16A CDCA3 METTL25B CDH3 ATP2C2 GPN2 SEC23A ARF5 ANXA1 MUC1 ZEB2 HNRNPM ELL3 IRX5 GID8 PDGFC RAPGEF5 BCL9 DPYSL2 PIN1 SNX7 EFNA3 CAMK2N1 RAB4A WIPF1 CCNG2 CLDN7 HMOX1 CCN2 PRKD2 PPARG DNAJC8 KRT23 POSTN COPS3 FBN1 B3GNT3 THOC6 GALNT3 AP1M2 MOAP1 PDLIM7 SLFN12 VIPR1 CTNNAL1 IDH2 PRR3 ZMYM6 SRPX EIF3G SUMF2 RGS20 ARHGEF10 EPCAM AKR1B1 CBX5 EVPL NPC2 PSD4 FKBP14 LAPTM5 CAPG BIN3 RAB8B SNRNP40 SPINT1 DYNC1H1 HLA-DPB1 RXRA FARSA HBE1 SH2D3A PMVK SLC29A2 PBK LPAR2 TRAF4 MRTFB BCR CPNE3 BAMBI RAB5B NAP1L1 ARHGAP17 MB KANK2 RANGRF GATA3 SNAI2 SQOR CTSL SYDE1 PLOD1 EFEMP2 GRHL2 PTPN6 DOK1 COPS8 AKIP1 MET ELMO3 BFAR MMP2 PRRX1 GBE1 HDHD3 FUT1 FRAT2 TPD52L1 PRKCD AZGP1 MYH14 THY1 LITAF OSBPL2 SERP1 GADD45GIP1 THG1L PKIG WDR37 EFHD1 EMP3 TMED1 DAP3 SELENOW ZNF652 ZFPM2 TOP6BL PPFIA1 EMP2 TRMT1 PTPRF GJA1 RAB32 TRPM4 TUFT1 ODC1 NR3C1 TMEM47 VIM LDHC PROS1 GNG11 LY96 KRT7 NNMT ISOC1 IGFBP7 ARSJ CAMK1 CREG1 ACTN1 XBP1 TGFBR2 TRAM2 CKMT1B ALDH6A1 JUP ZFP36 HNRNPDL P2RX4 CANT1 SLC2A3 CLDN4 SHOX2 BLNK RAB25 GNPDA1 MAGEC1 CDH6 H2BC12 MAP4 PARP3 ABCC4 NUDC SPARC PPRC1 COLGALT1 CORO1C ACSL1 NPM3 FAM50A GSTO1 AXL TMEM43 CD9 BAG2 FAM216A ADNP ZHX2 CSAD NBEAL2 RAB20 CDKN2C CCNB1 PTGES3 TJP3 S100P GTSE1 ABLIM1 LSM7 SEMA4D MANSC1 PLK1 DCN RAB17 ELF3 SQSTM1 GEMIN6 PTPRG PTX3 DSP PERP TASP1 GTF2F2 NHERF1 GAREM1 GAS1 GJC1 P3H1 LY6E FNBP1L DKK3 GCA LOX EFNA1 MICAL1 SNCA EPS8L2 PROCR SORL1 BASP1 MREG AGR2 KCTD3 RCN3 EPN3 DLG3 MRM3 RHOQ SYNC MSRB2 BIN1 RPP14 TOB1 PKP3 GALNT6 FSD1 IL7R TRAF3 IL6 PDZD2 TSC22D3 MCTP1 NRP2 PTPN3 DGCR2 RAB27A SOX13 THOP1 BSPRY DVL2 BDNF MITF TMCC1 EIF4A1 STX17 LSR PRKCZ KANSL2 PEX11B EFS WRAP53 GEM ZEB1 CNKSR1 CDC20 AFTPH WAC PLXNB2 EPHA2 EXPH5 CTDNEP1 MYB MCCC1 UCP2 SRSF6 LRBA PPP2R5A LMBRD1 USP18 MAPK13 PSMG1 SH3BGRL3 PBX1 ATAD3A FAM32A LIFR UTP11 HEBP2 CBLC MAP7 PLEKHF2 TGFBI MT2A PCDH9 ACTR1A TGFB1 MYDGF CRTAP RRP9 NRG1 SACS MYO5C ST14 CKS2 PGF DZIP1 MOK RPL26L1 PDGFRA PID1 THEM6 DOCK10 MPZL2 SCYL3 SLC38A1 CPOX DPYD PTTG1 IL13RA2 SPSB3 SPOCK1 GFPT2 MYO1D TPST1 SPINT2 MGAT2 STX2 MED27 PRRG4 FLAD1 KRT15 HOXA4 PHLDA1 C11orf68 LDHB HOXC11 KAT2B LGALS1 CD2AP ADIRF TMBIM6 LRRC8B PRXL2A SPTBN2 PLAU BIK QKI PPP1R13L PKD2 GLUL SPDL1 WWP1 AP1S2 LPAR1 METTL18 TFAP2A CDS1 SH2B3 DGKG RAB11FIP1 DNAL4 ERBB2 LYPD3 STXBP2 DEF8 SLC20A1 RNF25 SLC35G2 PLS1 REEP5 COL6A2 PEX6 ADCY6 ZNF185 DEPDC1 MAP7D3 CISD1 HARS1 SLC16A7 IL17RB RHBDF1 FZD2 PRPF8 TSPAN15 IL11 RARS1 GTF2F1 CDH4 LUM SGK1 CCN1 LIMK2 DBNDD1 RNPEP SUCO KCNK1 C1orf56 SULT1A1 RAB40B CTSB GYPC CD46 PGAM1 OCLN ADH5 FYN TEAD3 CAV2 RUSC1 NEBL OSTM1 RTL8C TIMM44 DHTKD1 MCCC2 COMMD4 CD320 S100A14 MYLIP BMERB1 TIMM8A IFFO1 COBL NT5E IGSF3 DLC1 TTC1 GADD45A OSMR SSH3 PLAC8 TTC39A PDGFRB NLGN1 PFAS MFSD6 FOXA1 TCEAL9 CCDC88A CAV1 COL5A2 ECHDC1 KIFC3 RBMS3 PDCD5 CLIP3 VWA1 USP21 ARHGEF16 SLIT2 RHOD LHFPL6 ELP5 CCN3 NPTX2 PFN1 BLVRB GLIPR1 WWC1 BMP1 HIP1R SH3YL1 ALDH3B2 SATB2 WDR12 FA2H ADGRL3 SLC37A1 LAD1 EPHA3 UBE2S ANXA5 DCBLD2 SNAPC1 LOXL2 PRSS8 FAAH GPR176 PRR16 UPP1 C1orf115 SENP3 DENND2D RBFOX2 SRGN HOOK2 LLGL2 FLNC TFPI2 TWIST1 LARP6 SLC22A5 CCNH TMEM132A PFDN1 BNC2 WNT5B NIPSNAP1 MTCL1 CSPG4 JTB DAB2 NPM1 DRAP1 ANPEP TPM2 SLC39A14 SULT1A2 COL4A1 EIF5A HILPDA FLRT2 ST3GAL2 EHF SUSD6 CRIP2 TLE3 PCOLCE H2BC21 IGF2BP3 RFTN1 SCNN1A FADS3 SGCB TMT1A SAFB2 PIK3CD POLR3D COL3A1 TFPI CACFD1 ARID4A PAFAH1B3 SPAG7 DNAJB4 ACSL4 HACD1 EVI2A TIMP1 ATP1B1 TMC6 SYNGR2 STK10 TPM4 IARS2 DYRK3 POGLUT2 SERPINE1 IGF2BP2 NEDD4 HRH1 MST1R ADORA2B EBNA1BP2 COL5A1 SF3A3 TNFRSF1A CNNM4 NET1 ARHGEF5 CACNB3 IGFBP6 RBM47 VCL AOX1 TRPS1 LRRC1 MMP3 TUBB6 MAD1L1 CLIC1 ADGRG1 GSE1 CHST15 SMG7 USE1 GNAI2 KRT19 VTCN1 PMP22 DNMBP AKAP12 FOSL1 SDCBP SLC20A2 TSPAN13 ADM VAMP8 KDM2A PER2 FBXL7 YBX2 PIK3R3 F2R ST3GAL6 HES1 SDC1 S100A3 GSDME UROD SOAT1 EHBP1 TFAP2C MAP4K4 MCF2L PLA2G12A DACT1 CDH13 ARL2 TPD52 FSTL3 PAK4 LHFPL2 SPDEF TM7SF2 SHANK2 PLXNB1 CD70 F11R ESRP1 ELK3 MMP14 MARK2 CDH1 OVOL2 GRB7 NECTIN3 TMEM134 SPRY2 SHISAL1 POGK ANKRD28 ASS1 ZFYVE21 NUP88 TOX FAT4 PIMREG MPP1 INAVA HJURP PPL TIPIN ATP9A HEXB LRIG1 MSN RAP1GAP RUVBL1 ZKSCAN1 CDH11 CRABP2 PRSS22 TRAPPC6A DDR2 DVL3 P3H2 CLDN3 FSTL1 RGL2 ADAM12 SORT1 ZNF165 P3H3 DDR1 CELSR2 INHBB ANK3 TUBA3C FBXO46 FXYD3 ITGA5 NHEJ1 CDH2 VEGFC PYCARD CLIC3 ITSN1 PLPP1 MPDU1 HS3ST3A1
Column: 1471-2164-13-619-S2.xlsx-HighGradeVLowGrade-ensg

Genes (15): KYNU AGFG1 SLC31A1 PEX3 PDZK1IP1 VLDLR SRD5A1 NDRG1 NAMPT STEAP3 MALL CLDN1 EGFR ERO1A ADM
Column: 1471-2164-13-619-S2.xlsx-Apocrine_basal-symbol

Genes (16): EGFR STEAP3 MALL PALS2 AGFG1 PDZK1IP1 SRD5A1 VLDLR KYNU NAMPT SLC31A1 ERO1A CLDN1 PEX3 ADM NDRG1
Column: 1471-2164-13-619-S2.xlsx-Apocrine_basal-ensg

Genes (12): CASP1 IFI30 IFITM1 ISG15 STAT1 LYN ISG20 NMI IFI6 CXCL9 SOD2 IRF9
Column: 1471-2164-13-619-S2.xlsx-Interferon-symbol

Genes (10): IRF9 CASP1 IFI30 IFI6 STAT1 NMI ISG15 ISG20 CXCL9 IFITM1
Column: 1471-2164-13-619-S2.xlsx-Interferon-ensg

Genes (22): LRP8 SLC25A19 PUF60 KLHL7 SNRPD1 TIMM8A BYSL CMC2 MRPS17 WDR4 NLN SLC52A2 PTDSS1 CCNE1 NCS1 CDCA7 FBXL6 MTHFD1L BOP1 WDR12 NDUFAF4 ECE2
Column: 1471-2164-13-619-S2.xlsx-EGFR-symbol

Genes (24): CCDC86 CDCA7 NCS1 CMC2 PXMP2 PTDSS1 WDR4 TIMM8A KLHL7 EMC8 NDUFAF4 LRP8 ECE2 HGH1 PUF60 NLN SLC25A19 C8orf33 ZNF713 CCNE1 WDR12 FBXL6 SLC52A2 BYSL
Column: 1471-2164-13-619-S2.xlsx-EGFR-ensg

Genes (506): MS4A6A DDI2 PPL SLC12A3 TUBA1A GAS2 CYP4A22 TMEM140 CLCNKB GLYAT EEPD1 GSTA5 DENND1C CLDN2 UBD SELENBP1 GPHRB DBI DUSP1 CALY ADI1 VIM SOX1 TM4SF1 CXADR BAK1 MAPK9 TMEM41B PIERCE1 FXYD1 TCIM COL18A1 ALOX12 ASCC1 FGG NDST2 CTH MPC1 FAS HJV GSC CPS1 ENPP3 SELP MYL10 TWIST1 SNX9 MAFK HLA-B NFXL1 PAFAH1B3 REC8 SLC67A1 SAA4 FABP5 ABCB6 MSN ACSM1 CLIC1 CRELD2 LEP PLSCR1 SMPDL3A CD40 JCAD BEND7 CYP27A1 BPHL PDGFRL LONP1 TEX101 MBP PIGR MZT1 C1QB SCN1B PLCE1 ALDH6A1 GRB14 DGAT2 TMEM176A CXCL10 ARPC1A PIK3R1 ABHD14B RBMS1 TEX30 TCEAL9 CTNND2 ISYNA1 KPNB1 PDIA4 FTCD BCL7C FSHB FASN HBEGF CYRIB SULT1E1 DNAJB11 NUCB2 NRP2 APOB PPP1R15A EPG5 GPNMB GP2 GNAL PEDS1-UBE2V1 GABPB1 IDUA TIMMDC1 GSDMD ACAD11 CIAO2B HMGCL DCBLD1 HSPA4 CISH SPP1 TMEM176B HCFC1 TUBB6 DIPK2A SMCR8 C9orf72 STAT4 IFNGR1 LINS1 ANGPTL3 HIP1 AASS VNN1 CLEC4G OXT EAF1 PDIA6 EPHX1 EPHA2 FAABTP EEA1 GPALPP1 NFYB ACVR1 CAPN8 MTARC1 SYNE2 PKLR CAP1 DNASE2 BAIAP2L1 BTC LRIG1 PTPRN2 CD63 NAIF1 SMOX CD274 DENR CHORDC1 ORM1 RARA FRK DEFB116 APPBP2 TJP3 INTS13 NGF RLBP1 COMT SLC35A1 CLDN6 NFATC3 DLX2 ETV6 IER2 TCEANC2 ABCG8 TRIM54 SLC2A2 CMBL LBP SERPINB9 SSMEM1 CPB2 CCK LAS1L ANGPTL4 GYS1 POPDC1 PGLYRP2 HSD17B8 BAAT RCAN1 ABCB4 WSB1 GJB2 INSIG2 CD81 APBB2 MPEG1 MBL2 GRIN2B TMED8 NT5E NIPAL1 AQP8 POP4 FETUB CPA1 CA3 SLC25A23 AGMAT ANXA2 CALR UPP1 F8A3 SLC43A3 MTX1 CFHR1 DNM3 NUDT7 ECM1 SLC40A1 GLUD1 HSPA5 RDH10 TDO2 GSTA3 ARL4A CP XIRP2 KSR1 NCKIPSD ADH1B EPHX2 CDH17 MCOLN2 CYP4A11 USP54 WIPI2 SDF2L1 DUSP16 PROS1 RAB19 TUBB3 LRRC15 IPO7 CYP3A43 ALDOB BKGD PMEPA1 GAS6 STARD10 ESPN HIF1A PHKG1 ZFP36 PRXL2B ESRRA EGLN3 AP1M2 PPP1R3C INMT ABCA8 GBP6 PDZRN3 MDFIC DNAJB9 ABHD2 SAT1 OGN ADK CYP1A2 LIX1 LURAP1L HPN DNAJA1 ETFDH RTN4 PPP1R10 PHGDH SLBP F13B DDX3X GCC2 ADAM30 KIN ABCG2 SLC25A46 SULF2 QTRT1 MCM6 DYRK3 PEX2 BROX CHRNA1 CTCF RABGAP1L HMGCS2 BLTP3A HYOU1 PAQR9 SCP2 EEF1B2 ATXN2 DCXR SLC30A7 MSRB1 CYP3A4 SLC10A2 AK8 CDK2 STEAP4 GTSE1 BTG1 AGXT KLK5 FABP1 ITGA3 TTPA NEO1 MAPK3 HERPUD1 ENDOD1 MTERF4 CKS2 SMTNL1 CD164L2 DOP1B VWA5A AK3 LY6D ENTPD5 POLR3H TLR5 CRCT1 TBC1D30 ANXA5 CYP2A7 ASB12 LIPA PEA15 RABIF CAPN2 TAP1 MYO15A ROBO1 KHNYN MINDY3 HMGA1 AQP11 UBR4 VNN2 CITED2 ABHD4 BCL11A SCD EMP1 SORD WNT8A HSD17B2 GGCT IGFBP4 FN1 CPN1 ESRRG PPIB CYB5A COL12A1 MYADM AOX1 SEC24B SRSF3 CHIC2 SKA1 GPBP1L1 FMO1 MFN1 DERL3 NCK2 COL7A1 DDIT3 SLU7 FBP2 SNX20 STK25 AHNAK PHF10 APOA4 ACOX2 PCGF2 IL9 RHOBTB1 RRAD FUOM ARHGEF2 KYNU LRP10 IGFBP6 SLC25A30 PAIP1 PDK2 AKR1C4 GPC6 LRG1 CDK2AP1 TREX1 GLRX NR1H4 ETHE1 ODC1 PRIMA1 CA7 MUL1 GLO1 HAUS8 RGS6 DNAJC25 ERO1B LRRIQ1 VCAM1 OGFOD3 KLF9 BRD2 NCOA6 CROT TFPI2 PTGES2 C6 RAD51B GCSH SERPINF2 MMUT GADD45A SDR42E1 CAT RND3 SPATA18 IGDCC4 SARDH SSBP2 HILPDA ALPL SLPI RASL11A GABRB3 RAB12 KLHL24 DMAC2 SNTB1 CYP4B1 EPHA7 AQP2 S100A6 H1-0 SLC38A4 IDH1 SNRPN ALS2 GSTM4 MOAP1 CPT2 CCR1 MED29 KRTCAP3 TMT1B ITGB1 FGD6 MCM4 CHD1 IER3 QPRT DIO1 GNPNAT1 HGSNAT G0S2 GCKR VAV1 POLR3D LRRC4 GABRA3 CCN2 SMURF2 PGM2 ZC3H12A SLC25A37 SLC6A4 DHCR7 MAGEA11 FABP9 MAFF CD79B GAMT EPB42 TNNT2 AIG1 CBLC LATS2 PSMG2 ANXA6 ACAA1 MGST1 FMO5 PANX3 MMP7
Column: 1471-2164-13-619-S2.xlsx-MET-symbol

Genes (507): SMOX CLIC1 CAPN8 ESRRA ENPP3 GGCT IDH1 HJV LINS1 MAPK3 IER3 PHKG1 MSRB1 RCAN1 ISYNA1 EGLN3 CTCF CP GAS2 TAP1 DEFB116 ABHD14B IFNGR1 FABP9 CD40 REC8 DMAC2 ABCA8 ESRRG GSC NR1H4 FRK DIO1 MAGEA11 CHIC2 SMPDL3A GSTA3 C1QB AQP2 CDH17 VNN1 TUBA1A PIK3R1 BCL7C CDK2AP1 SORD LRRIQ1 EAF1 STK25 ADI1 H1-0 DDX3X KLK5 TUBB6 PLCE1 SLBP FBP2 LY6D GBP6 DUSP1 SNRPN GNAL PEA15 RAD51B NAIF1 VIM TCIM SNX20 PSMG2 MPC1 CITED2 CRCT1 PAFAH1B3 SERPINF2 CDK2 COL12A1 CPT2 CLDN6 ARL4A ACAA1 SLC25A23 EEA1 ARPC1B CLEC4G POP4 SMURF2 EMP1 GPNMB GABRA3 EPHX1 ABCG2 CPA1 AK8 SLC10A2 FAABTP DGAT2 CMBL MAFK PDZRN3 VCAM1 FTCD RGS6 LURAP1L CD79B SLC35A1 DYRK3 CA7 SMTNL1 PPL PDGFRL NRP2 ERO1B HIF1A INPP5K PAQR9 GLO1 GRB14 JCAD HSPA5 TREX1 SLU7 ZC3H12A SLC25A30 MAFF TTPA PDIA6 DERL3 KIN TNNT2 DBI PEDS1-UBE2V1 FABP5 ANXA6 TCEAL9 MAPK9 COL7A1 TJP3 RARA PKLR FABP1 SCN1B PHF10 SSMEM1 CD164L2 BTC TM4SF1 CHORDC1 LIPA ESPN HMGA1 HPN ODC1 CPS1 FGG APPBP2 BCL11A ACSM1 FN1 FAS ABHD4 MPEG1 PRXL2B SELP PDK2 HYOU1 ITGA3 DCBLD1 DLX2 ACOX2 GSTA5 HAUS8 LIX1 GJB2 SOX1 KYNU BTG1 ETFDH BAK1 HSD17B8 QPRT IGDCC4 COMT CYP3A43 RBMS1 MCM4 ABCG8 MINDY3 AOX1 SLC25A46 EEPD1 MYADM IL9 VAV1 RND3 DHCR7 DNAJB9 GPHRB SIKE1 WIPI2 LBP SLC67A1 GPALPP1 CALY NPHP3 CCK BRD2 MUL1 GAMT TRIM54 PGM2 NFXL1 ALDH6A1 SDF2L1 CYP4A11 SPP1 EEF1B2 POLR3D ABCB4 CHD1 MBP TLR5 PAIP1 ETHE1 MCOLN2 BPHL ADH1B GLRX ABHD2 CHRNA1 SELENBP1 ALPL PTGES2 STAT4 LONP1 TEX101 FGD6 HILPDA DOP1B TMEM140 GCSH ORM1 AGMAT OXT RRAD ETV6 AIG1 HERPUD1 RABGAP1L PRIMA1 MOB2 CALR ADAM30 GADD45A IPO7 MGST1 GYS1 DDIT3 PLSCR1 ABCB6 PGLYRP2 PMEPA1 HMGCS2 LEP IER2 SMCR8 SEC24B GLUD1 VWA5A APOA4 ITGB1 GABRB3 GSDMD MZT1 PEX2 FSHB PANX3 GLYAT PROS1 SKA1 KLF9 FETUB ROBO1 CXCL10 CYRIB SLC25A37 NDST2 GABPB1 MTERF4 KSR1 HIP1 APOB NFATC3 MTX1 CD81 LRRC15 IGFBP4 KLHL24 EPHA7 CAT RAB12 HSPA4 APBB2 PPP1R15A ALOX12 NUDT7 EPG5 C9orf72 DDX39B NCK2 BKGD SULT1E1 QTRT1 TMED8 ALS2 CAPN2 AK3 SLC43A3 ANXA2 PPIB MINDY4 DDI2 RLBP1 LAS1L DNAJB11 LRG1 CLCNKB GPBP1L1 DNAJC25 ADK SLPI AQP11 RABIF GCC2 TMEM176B EPHA2 NFYB CCN2 LRRC4 GPC6 HCFC1 STARD10 PIERCE1 POPDC1 MCM6 SNTB1 OGN ENTPD5 MMUT BEND7 FUOM CAP1 DIPK2A DENND1C ASB12 RTN4 WSB1 MTARC1 NCOA6 TFPI2 CD274 HGSNAT IDUA NEO1 AASS SULF2 CTH ANGPTL3 MMP7 FMO1 LATS2 BLTP3A CBLC CD63 PIGR HBEGF CIAO2B CA3 PTPRN2 SLC12A3 WNT8A CRELD2 CTNND2 MYL10 POLR3H SLC40A1 SSBP2 CYP2A7 ANGPTL4 NCKIPSD FASN HMGCL ALDOB CISH USP54 MDFIC CFHR2 MYO15A MFN1 CPB2 ATXN2 ASCC1 TEX30 NUCB2 DNASE2 SERPINB9 NT5E DCXR ACVR1 RHOBTB1 TMEM41B TWIST1 SLC38A4 SPATA18 CLDN2 AHNAK AQP8 UBR4 AKR1C4 DENR UBD MED29 SCP2 INSIG2 RDH10 GNPNAT1 SLC6A4 STPG3 PDIA4 COL18A1 ZFP36 LRP10 STEAP4 NGF FMO5 XIRP2 CPN1 TCEANC2 F13B SLC30A7 TIMMDC1 CKS2 GP2 RAB19 BAAT INTS13 SDR42E1 ARHGEF2 C6 PHGDH LRIG1 CCR1 DNM3 SRSF3 TMEM176A DNAJA1 CYP1A2 BROX CYP27A1 GTSE1 KRT8 EPB42 IGFBP6 ANXA5 SNX9 CYP4B1 GAS6 CXADR GSTM4 VNN2 SCD PPP1R10 HLA-B SARDH HSD17B2 SLC2A2 EPHX2 AGXT S100A6 BAIAP2L1 TMT1B SYNE2 MOAP1 KPNB1 CROT AP1M2 SAT1 KRTCAP3 MS4A6A KHNYN UPP1 ENDOD1 OGFOD3 TDO2 CYP3A4 MSN SAA4 RASL11A G0S2 GCKR ECM1 NIPAL1 TBC1D30 CYB5A PPP1R3C MBL2 CYP4A22 DUSP16
Column: 1471-2164-13-619-S2.xlsx-MET-ensg

Genes (864): FAM110B CUL4B C9orf40 AP2S1 LHFPL2 RAB5IF BPTF TBC1D5 YARS1 RRP1 MINDY1 ZNF277 CBLB RCBTB2 FANCF SP110 RFK OPTN ZNF473 G6PD ICE2 YBX2 TTC13 ENTPD6 TOX3 BDH2 PEX11A GUCY1B1 MALL CDCA4 SERPINB1 GINS1 VPS41 POT1 LARGE1 SCD ORC1 ZNF302 MTUS1 DUSP6 LTA4H COL9A3 DBI PIK3C3 DNAAF1 LRIG1 ATG4A PCMTD2 ABCF2 CAPN9 PPME1 ACAA2 AQP3 MAP7D1 HNMT FYN CCNG2 UBE2I SLC3A2 PIGP INSIG1 USP5 HPRT1 WDR70 RSRP1 CHORDC1 SPSB3 CPD DCAF11 CTSV RRM2 WDR1 HMGCS1 ELOVL6 SPHK1 RAB9A GCHFR APEH BLNK PPT1 LGALS8 LAD1 P4HA2 ZYX NUDC SRM TMT1A SGK3 MKRN1 ALDH3A2 CDC6 BCL6 FUCA1 OTULINL TUBB2A NRP1 KHNYN CYP27B1 MRPL12 SLC27A6 ACTN4 MCM5 NR3C1 SLC52A2 ALDOA CEBPG PRNP DET1 JPT1 GDF15 KDM3A IDI1 MRM2 MFAP3L VRK1 APAF1 PLEKHJ1 KCNN2 RAMP1 TUBB3 LRRC59 MCCC1 ERMAP ZBTB10 TOMM40 GINS2 SELENOP RFX5 GMPPB RASSF1 DNAJC9 SPTLC2 CACYBP PPP1R14B RNF103 PRR3 ZNF32 PLSCR4 PMP22 POLR3K SLCO4C1 PHGDH PGAP6 EFCAB11 NOP56 GRWD1 STIMATE HRAS ALDH7A1 S100A8 RAD51C VARS1 TRIM14 ICMT LANCL1 IRF3 PTGER4 WDR74 FYCO1 JAK1 GOLPH3L DYNC2LI1 ARPC5L JADE3 FOXN3 BET1 GNS KREMEN2 GART ZMYM6 VPS4B CTNNAL1 COL21A1 LAMB1 ADARB1 MSMB APPBP2 CAMK2B FGFR2 RFC3 MAP2K6 RALGPS1 ERBB4 DBF4 ELF3 PBXIP1 IFITM1 TUBB NUP155 TACC1 MT1X NELL2 CKB DDIT3 GUSB C14orf93 PFKP CAMK2G TRIM8 FZD2 VRK3 SPRY1 RALBP1 MAPKAPK5 NNT QKI CHST15 STUB1 ERCC5 ING4 PIMREG MGP ISG15 NDRG1 CYBRD1 RALY LOXL1 IL1R1 CCNG1 HSD17B11 RLN2 PDLIM7 GALC MARF1 BRWD1 GRK6 HSPH1 FGF13 ADAM2 DIO1 NR2C1 COMMD9 SYCP2 NME5 OSBPL9 MXI1 RFC5 GINS3 FAH FPGS CDC45 LMCD1 LMNA TMEM131L EIF4EBP1 ANTKMT COQ8A JHY DDX43 GPR137B CSRP1 TBC1D19 TUBA4A POF1B PCSK6 GRN NFIB EIF2B3 IRS1 LMO2 RASSF3 CADM1 PTGER3 ZFYVE26 RB1CC1 BTG3 DHX40 SLC25A10 RPS6KA4 SIRT1 DUSP8 ASPH ARMCX1 BAK1 BLVRB TRIP13 SYF2 MRPL58 SPAG1 KIZ WDR45 SLC35D2 C2CD5 TYRP1 ELOVL2 MAGED2 PIK3CA PPOX REPS2 PNRC1 SLC25A1 GABARAPL2 WDR48 SERPINA3 SCUBE2 SLC35E2B SAP18 BTG1 MRPS18A NF2 ORC6 EFHD2 LONP1 MNT DMP1 EPHX2 SLCO4A1 PTPN2 FEN1 GABPB2 LIMA1 ATP8A2 RSBN1 TSG101 IFRD1 NUDT2 NSUN5 FLAD1 SAC3D1 EHHADH TCF7L1 AEN IL1RAP TRIM13 GOLGB1 WDR62 HARS1 ST6GALNAC2 RAPGEF4 HECA DCAF6 NPY5R PDSS1 FBN2 MCM6 CDC25A NOC4L CYB561 SEC61A2 PLK2 ACLY CLN6 IFRD2 RDH11 HLA-DQB1 FERRY3 NUPR1 FBXL4 NXPH4 FOS FADS3 H2BC21 KDM5B GRB14 PPM1E IRS2 DENND1A SUSD4 ALDH6A1 CYP26B1 TRIB3 KLC1 SERINC1 C1orf115 TPP1 THG1L ZKSCAN4 HMGCL EZH2 EED DUSP5 POLA2 TCOF1 GMPR2 CCNA1 RWDD2A ZNF227 ACTN1 EMC9 ZHX2 PRMT2 H2AZ1 ATG14 MYCL SOCS1 DCPS ARHGAP32 TIMP3 CNOT8 RETREG2 ASF1B CXCR4 CRELD2 APBB2 DLST RNASEH1 ASNS CEBPB PCK2 CRYZL1 IP6K2 C11orf24 METRN FMO5 ZNF394 HBP1 TMC6 ARID5B PYCR1 YPEL5 F12 ANKRA2 TUBB6 TBC1D15 H1-2 MAOA ADD3 CLPB MAP3K20 MBTPS1 CTPS1 TMEM135 PKP4 GFUS H3C10 HTR2C COPB1 PARVA NAGPA LOXL2 EXD2 FDPS ITM2B COPS3 NREP GALE FLNA GAL TMX2 NCOA4 PALMD KIF3C PSD4 CASK SLC24A1 RIN2 H2AC25 MVD MAD2L1 WIPI1 CHUK CYC1 NOP16 TMEM106B TAF1D EXOC1 RRAGB GMNN WIPF1 P2RY2 FAXDC2 TFPI NXT1 FOXO1 PGM3 OSBPL1A RNASE4 WARS1 RAB40B NMI SLC7A5 BAMBI SUSD6 VCPKMT PGCKA1 CARS1 DHCR7 APPL2 SLC39A14 DTNA MAP3K8 TCEAL1 CNN2 ACKR3 IL6ST TARS1 MMP10 SELENBP1 PACSIN3 TBC1D9 ACADSB ARB2A WDR18 ARID4A RBL2 KIFAP3 CDT1 KIAA0513 PCYT2 RFC2 BBOF1 PTCH1 SLC1A2 UPK1A GRK2 SLC29A1 TK1 FEZ1 RAD54B HERC6 HGH1 ENTR1 TIMM8B ACAT1 BCS1L MME SLC1A5 SMARCE1 AMD1 SNX1 KLHDC2 LDLRAD4 AARS1 FSCN1 HCFC2 TPK1 SEC31A SLC10A3 MORC4 PPIF PHLDA2 CTDSP2 ANOS1 CCDC86 SGMS1 DUSP12 CD55 ITGAE BIK LDLR NAA10 PMPCB EXOSC8 PUM3 NEK11 RESF1 NDUFS8 NPY1R PEA15 BNIP3L UBE2M H2AX NCS1 TMEM94 TIMM44 TTC33 FXYD3 TGFBI BBC3 IGBP1 NRIP1 SMPDL3A TTC23 NIBAN1 SLC2A10 WDR19 IGSF3 ASMTL PDCD4 PPP3R1 APEX1 GLUL CTNND1 H2BC5 SH3BP5 MYOF TNFRSF11B HEATR3 DTL ACOT7 RNF216 PKMYT1 YPEL1 CRYL1 H2AC8 ZNF33B IGF2BP2 MCM7 CAND1 SLC25A28 EAPP VAV3 PBX1 CLN8 PHF3 DYNC2H1 POLQ MAPK9 FHL2 ADRM1 SH3YL1 CHAF1A H2AC17 ADAP1 CCDC28A CDK2 RTN2 TUBA1C LRP8 SLC29A3 MTG1 CTSF MRPL4 CEP63 MID1IP1 PLOD3 FDFT1 TNIK SMG5 FAM111A WASHC3 LETMD1 TRMT1L DZIP3 SNX10 CCP110 EFHD1 MET ZDHHC7 ENDOG SLC6A8 IRF1 AKAP9 SLC39A4 NEDD4L RBMX MED23 CAST CMC2 TUBB4B BRD8 SREBF2 PINK1 EGR3 SOX3 CCPG1 NUP205 PSPH DIRAS2 PSMC3IP SHMT2 TNFRSF12A DIAPH2 TSPAN15 RPL39L BMP7 EFNA1 CRIPT RHOBTB1 PROS1 CDKN1A ULK2 CTSC KPNA1 PKP3 PMM2 REXO2 CLMN TUBA1B CHST12 C1GALT1C1 MANBA CD302 MCM10 ARIH2 XPOT ZNF280D PRCP NR2F2 HSD17B6 THADA SOCS2 MYB SNRPA1 TRAPPC6A N4BP2L1 PAH SLC25A32 IPO4 ADCY1 YRDC ATAD3A SLC7A1 HMOX2 BEX4 PPP1R3D HMBS PDK2 TOM1L1 SORL1 ATP2B4 ANKRD10 VDR PCTP BBS9 PLCL1 TMEM59 NME1 ZNF345 DNMT3B CCND3 OSER1 E2F1 ATXN3 PRPF3 H2AC6 IARS1 ZNF350 PRUNE1 MTRR CTR9 SENP3 RPS6KA3 XPC KCNJ8 SLC24A3 TSPAN12 TUBG1 IRAK1 OPN3 MYBL2 YIF1A CLTB RAB29 DSCC1 PEX1 KRCC1 DPY19L4 FHL1 IL27RA DUS1L CORO1A DDIT4 KLHL7 SLC31A1 SHCBP1 GLRX2 PCNX4 LMBRD1 TMEM254 FRAT2 TMEM222 DVL3 SPATA7 FASTKD4 NRGN VEGFA MYO19 PAQR4 RAD51 ORAI3 PARP4 TEDC2 RCBTB1 FRAT1 EGLN2 PDCD5 ITGB5 TOR3A CA4 STIP1 SYNGR1 PARP2 FADS1 TSR1 NAV2 GLRX GNA14 PTPN13 LSG1 DRAM1 STON1 TAGLN2 PCBP4 FRY AUH SMCO4 AUNIP CYCS FXR1 UCHL3 RAI2 TDRD7 SIDT2 NOC2L RBM7 DEPTOR SFN RRP15 ATG101 ERBB3 EIF4A2 SLC7A11 MELK ETNK2 TRIM2 PIGA AGPAT3 ETV5 DUSP4 KCTD5 STXBP3 CAV1 DPM2 MATN2 PLIN2 FAM149B1 PLPP3 NEK7 RPS6KB2 BCL2 MRPL28 SP100 CITED2 EIF2AK1 TMEM187 WIPI2 WDHD1 EXO1 HPCAL1 EIF2S1 FBXO5 B3GALT4 RUFY1 POLE2 KLHL24 UBE3B MIA3 GRB10 OFD1 EIF3J ACAT2 GLT8D1 MLLT11 MCM2 EBP NAT1 POLD2 BBS10 ZNF318 ABCD4 ANK3 FBXO3 KCNMA1 MAK16 ITGB1BP1 SLC25A11 HOMER2 VCL TIPIN FUBP1 CDK19 MLPH NUP58
Column: 1471-2164-13-619-S2.xlsx-IGF1-symbol

Genes (707): C9orf40 SIDT2 ENDOG RPS6KA3 JPT1 PPT1 CDKN1A GINS3 MID1IP1 FBXO3 YBX2 CAND1 RPL39L SLC25A1 VPS41 H2AX TAGLN2 FYN MBTPS1 DYNC2H1 TRIM8 GDF15 IFITM1 RRAGB SLC29A1 LOXL1 ITGB1BP1 REPS2 SH3YL1 KIAA0513 DIAPH2 RFC5 HRAS PRUNE1 CDT1 FBXO5 ELF3 CYC1 GNS SAC3D1 SEC61A2 CDCA4 SIRT1 TMEM106B SLC52A2 SP110 TSR1 ADRM1 CHUK LMBRD1 RTN2 MCM6 MLLT11 EXO1 TMEM135 OSBPL9 GLRX2 MYBL2 TTC23 PSD4 ZNF318 TIMM44 NPY1R SLC3A2 S100A8 ZNF277 DUSP12 MANBA HNMT METRN TRAPPC6A RBM7 DENND1A RFC2 OPN3 GOLGB1 ITGAE WDR18 DLST PIGA SLC25A28 TBC1D15 NUDT2 ORC6 BBC3 CARS1 BLNK IRF1 TCOF1 SLC2A10 MFAP3L IFRD2 FERRY3 ITM2B HGH1 SREBF2 PPP1R14B ZNF283 AARS1 FDFT1 SMCO4 MXI1 POF1B BMP7 NR2C1 NOC4L ELOVL2 PLPP3 UPK1A PRMT2 FADS1 EIF4EBP1 NRGN CCP110 SHCBP1 GALE MRM2 KLHL24 SP100 ACOT7 CMC2 LAMB1 SERPINB1 TNFRSF11B HSD17B6 TEDC2 MKRN1 NDUFS8 P4HA2 ATG101 STIMATE PPP1R3D TNIK DUSP6 CXCR4 PSPH PTPN2 PGCKA1 SPSB3 GINS2 CKB PDK2 SYCP2 BBOF1 TBC1D5 GARS1 SPATA7 FXR1 HPCAL1 ARID4A TRMT1L H2AZ1 CAPN9 SPTLC2 SLC27A6 PBX1 DPM2 MAP3K20 GRN ATG4A PHLDA2 NUPR1 SPHK1 AUH PYCR1 GUCY1B1 FRAT1 SNX10 IRF3 ANOS1 POLA2 TRIP13 LRIG1 COPB1 TMEM94 DVL3 ELOVL6 NFIB CCNG2 ZHX2 PLOD3 MELK MNT TPP1 IGBP1 H1-2 TBC1D9 ICMT DDIT4 NAV2 KLHDC2 NME1-NME2 SFN RPS6KA4 TIPIN CHORDC1 PHGDH FSCN1 GUSB SELENBP1 IL27RA CYP27B1 POLQ YPEL1 DUSP8 SMARCE1 ARIH2 MINDY1 SLC39A4 OFD1 NXPH4 ALDH3A2 NEDD4L ISG15 NEK11 TRIB3 CYB561 MLPH SLC25A11 CYCS FUCA1 OPTN WIPI1 PPOX MAP2K6 SLC25A10 EED IL6ST EFHD1 SLC39A14 TNFRSF12A BCL2 HPRT1 TMC6 SLC31A1 HBP1 KCNMA1 SUSD4 TGFBI SERPINA3 RB1CC1 VPS4B RALY POT1 IRAK1 KIF3C ADD3 ATXN3 MAGED2 FLNA KREMEN2 LSG1 FLAD1 VDR IFRD1 DUSP5 DYNC2LI1 SERINC1 FGF13 HSPH1 HMGCL UBE2M FANCF NXT1 MORC4 SOCS1 H2AC6 ACLY CTR9 COPS3 DDIT3 FUBP1 GRK6 ETNK2 TIMM8B MCM5 TOM1L1 GABARAPL2 PKP3 MRPL4 ARPC5L PARP2 PEX1 TMEM59 SMG5 CTSF DET1 MT1X LTA4H BRD8 HECA ATAD3A EPHX2 SLC6A8 PMP22 MAP3K8 BTG3 ANKRA2 PPME1 PKMYT1 EHHADH GFUS BCL6 RRM2 DUS1L HEATR3 CPD GAL IRS1 RESF1 IL1RAP STUB1 ATG14 DEPTOR OSBPL1A DPY19L4 PDCD4 ALDOA ACTN1 EFHD2 PPM1E FYCO1 FZD2 IRS2 ANKRD10 ZNF615 ING4 DIO1 ABCF2 NMI DTL WARS1 HERC6 KIFAP3 TARS1 LETMD1 BAMBI TUBB6 ST6GALNAC2 PIK3C3 SLC7A5 ITGB5 CAV1 SPRY1 DNAJC9 FOS MCM10 SNX1 MYCL NDRG1 POLD2 TRIM2 ALDH6A1 GRWD1 SPAG1 QKI PCTP CEBPB MAPK9 MRPS18A XPC MTRR POLE2 UCHL3 ADARB1 FRAT2 PKP4 PEA15 CBLB CNN2 TCEAL1 KLHL7 PGM3 ZNF32 CHST12 RSRP1 CAMK2B GRB14 H2AC25 ACAT2 ARID5B BBS10 APEH ENTR1 BLVRB TPK1 CTNNAL1 H2BC21 HARS1 PMPCB EIF2S1 IGF2BP2 LMO2 MCM2 STXBP3 PLEKHJ1 SMPDL3A CDC6 CHAF1A NOC2L MALL G6PD TUBB2A F12 HMGCS1 PBXIP1 PIGP MTG1 FADS3 RAB9A YIF1A MRPL28 PRPF3 NSUN5 LARGE1 APAF1 DCPS ZYX TDRD7 CUL4B YPEL5 WDR1 GLUL SYF2 C11orf24 ZFYVE26 TCF7L1 SCUBE2 MYB RBL2 TTC13 SLC7A11 TSPAN12 WDHD1 DBI PCYT2 PAQR4 ASF1B ACAT1 INSIG1 AKAP9 FAH CSRP1 CD55 VAV3 SYNGR1 PTGER4 BIK LMCD1 AUNIP PHF3 JAK1 CEP63 NREP CYBRD1 BRWD1 CASK NAT1 GMNN ERCC5 RIN2 LMNA LIMA1 APBB2 CAMK2G SLC24A3 CRELD2 RCBTB1 DUSP4 CTNND1 ENTPD6 SLC1A5 GOLPH3L GINS1 GMPR2 CCND3 FAM111A PPIF MVD IGSF3 CTSC C14orf93 CTPS1 P2RY2 PROS1 LANCL1 CYP26B1 C1orf115 COMMD9 RAD54B WDR45 ASPH PCK2 ZNF33B GART EBP PUM3 PEX11A IL1R1 SOCS2 CDC45 HCFC2 SRM AQP3 REXO2 MARF1 FMO5 GPR137B C1GALT1C1 SHMT2 FHL2 SLC10A3 TOMM40 NR3C1 GLRX MATN2 NUP58 PACSIN3 SUSD6 RFC3 MCCC1 MET TSG101 SLC1A2 ARMCX1 ACTN4 PCSK6 RPS6KB2 ALDH7A1 PINK1 EFNA1 GLT8D1 RDH11 TOR3A MAD2L1 IDI1 SLC35D2 RAB29 CTDSP2 RAD51 WASHC3 WDR70 BTG1 CCNG1 GABPB2 THADA ZNF473 MRPL58 FHL1 CORO1A AP2S1 EXOSC8 AMD1 APPBP2 PLK2 COQ8A H2BC5 TACC1 IPO4 VCPKMT UBE2I PCBP4 TSPAN15 IARS1 GCHFR USP5 TUBB4B SARS1 RAD51C C2CD5 LHFPL2 DTNA EXOC1 WDR48 SAP18 ZDHHC7 NEK7 NUP205 SLCO4A1 PDSS1 FASTKD4 KRCC1 FPGS MARS1 WDR74 PCMTD2 ZNF227 SCD CRYZL1 VCL CCNA1 VRK1 SLC24A1 GRB10 TMT1A PAM16 OTULINL ZNF394 RUFY1 PRNP OSER1 TYRP1 NAGPA YARS1 NUP155 PCNX4 CNOT8 EIF4A2 POLR3K PLSCR4 GALC FBN2 SGK3 ASNS PFKP YRDC ERMAP RASSF1 TFPI SLC29A3 MCM7 NUDC WDR19 LRP8 TUBG1 ERBB3 DHCR7 PARP4 MAPKAPK5 STIP1 LGALS8 PDCD5 CCDC28A CLTB CTSV HOMER2 BAK1 CEBPG CACYBP CLN6 RAMP1 TBC1D19 PIK3CA DNMT3B APEX1 MAOA CLN8 SLC7A1 TMEM254 TMEM131L CDC25A ATP2B4 RNASEH1 ULK2 BNIP3L MGP MME RLN2 SENP3 FXYD3 SNRPA1 NF2 RALGPS1 CRYL1 LAD1 CRIPT TK1 KPNA1 ICE2 PPP3R1 JHY UBE3B PRCP CLMN PDLIM7 ORC1 PTPN13 NNT NRIP1 RAB40B EIF2B3 KCTD5 RAB5IF EIF2AK1 CITED2 ZBTB10 VRK3 BET1 BCS1L AGPAT3 NRP1 GMPPB RFX5 LDLR ANK3 CAST PIMREG EZH2 FEN1 PSMC3IP WDR62 NR2F2 RSBN1 GEMIN2 E2F1 LRRC59 JADE3
Column: 1471-2164-13-619-S2.xlsx-IGF1-ensg

Paper: PMC3546428 (part 1 of 2)
